Paper: PMC13759819
Gene lists read by software from the paper's tables and supplementary files (Rummagene). Names were converted to human gene symbols, whatever the organism studied; row order is not kept.

Column: v1.xml-TABLE_1-Target
Genes (11): AKT1 IGF1 IL1B IL6 INS JUN MAPK1 MMP9 STAT3 TNF VEGFA

Column: v1.xml-TABLE_2-Symbol
Genes (20): AKT1 ALB GCK HES1 HSPB1 IL1B IL1RN INS INSR JAK1 JUN MAPK8 MTOR PRKCA SLC2A1 SMAD2 SMAD4 STAT1 STAT3 TGFB2

Column: v1.xml-TABLE_3-Target
Genes (5): AKT1 IL1B INS JUN STAT3
